Paper: PMC5538552 (part 2 of 2)
Gene lists read by software from the paper's tables and supplementary files (Rummagene). Names were converted to human gene symbols, whatever the organism studied; row order is not kept.

Column: supp_gr.220517.117_Supplemental_Table_S1.xlsx-CELF2_unresponsive-EnsemblID
Caption: Supplemental Material
Genes (1382): ARVCF, CCDC186, FNDC3A, CEP250, CLIC4, PPP1R8, SCP2, ARSK, NFKB1, KDM1A, PCNX3, PXK, PDPR, RAB22A, DSG2, SDAD1, RAP1GAP, PLAA, ASAP2, ZWINT, MIER2, PARP11, PANK4, NOP58, XPO6, PDIA3, USP24, STN1, DYNC2I2, MLLT1, PUS7, OGT, GLG1, TPX2, HEXB, GK5, TSLIG2, PCIF1, LRSAM1, INTS2, TOR1AIP2, NRDC, DAAM1, SCAPER, SETD2, MOV10, GRB2, SETDB1, STYX, KDM5D, PTPN1, GCH1, CHURC1-FNTB, SLC2A6, DYNC1H1, PPM1F, PLS3, RPAP3, BABAM1, ZBTB48, SYAP1, GPATCH1, FMNL3, POLE4, PTPRC, POLR3A, NIN, CCT4, TAP1, TUBGCP6, PPFIBP1, RBBP9, CASP9, ARHGEF6, ANAPC16, GTF3C3, TIMM44, TRIP12, VAPB, C2CD3, PHC2, RCC2, ZC3H14, MPRIP, CTCF, PRPSAP1, PLEKHA5, MICAL3, CARF, KLF12, FAM120A, INTS6L, MACF1, STXBP5, RAB1B, IPO9, KIF16B, NOL6, ADGRE5, KIF3A, SLC7A5, RNF123, ITPA, SLC29A4, LMTK3, COPB1, NFAT5, TRRAP, HNRNPK, MYH10, CFDP1, ALDH3A2, RPTOR, GLO1, NSF, ATOSA, PARL, ARMC1, PLXNB1, XRN2, DNAJC1, USPL1, COG4, SFI1, NPHP3, TMEM43, GABBR1, NAA35, CEP72, MRTFA, TIAM1, F11R, UBOX5, OBSCN, RAD17, RAD23B, SDHA, UBE4A, USP4, MEAF6, TCF3, ATP8B2, FHIP1B, EFL1, FUNDC1, UBE2L3, CSTF2, ABCB7, TNPO3, NNT, PTK2, ZMYM4, MAPK6, ATG4C, BIRC3, DIS3, PIK3C2A, INTS8, TPCN1, JAKMIP1, CDC42, DPY19L1, BBS12, TXNL4B, YLPM1, MRS2, RMC1, UBA6, IRAG2, CCDC85C, DGAT1, GON4L, RFC1, OSBPL2, COG7, TTI1, OXCT1, TRAPPC11, WDHD1, TMPO, ANKHD1, MARCHF7, METTL16, BAZ1A, ERI1, ZFR, DLG1, USP13, FIS1, BKGD, FYCO1, DYNC2LI1, MRPL13, DNAJC3, SCAMP1, R3HDM1, ZNF25, ERCC3, LRP5, HTT, LRBA, ACP2, SNX17, WDR70, PTPRE, AARS1, SFT2D2, NPHP4, NUF2, HNRNPUL1, TSC2, ATF7IP, MMADHC, SLC4A1AP, ARMCX3, DIP2B, PIGB, SCARB1, COMMD9, FXN, TDRD3, USO1, IK, PPP1R21, PPP1R1C, HACD4, NCAPD2, PIGK, EIF4EBP2, VPS54, IDNK, ALDH6A1, PYGL, HSPA4, YBX1, MRPL39, DCUN1D4, FIP1L1, AP1M1, SUCLG1, SMARCA1, STAG2, NSFL1C, SMCHD1, PRDM15, ITPKC, ATRNL1, TAOK3, MLH1, SETD1A, ADPRS, GBF1, SLF2, TBC1D22A, DRAM2, TMEM14C, UCHL3, BCAS2, GCC2, SNX15, HAUS1, SLC71A2, PDLIM5, UTP6, TRMT6, ACBD5, CSRP2, KCTD5, HSPH1, SMC3, ACTN4, FKBP5, BBS9, MOB4, ANXA7, SPC25, HTATSF1, SMURF2, SBNO1, MRPL15, CEP192, SNX13, DBT, NOD1, RASA1, FUCA1, PSIP1, SMS, CCNB2, RPIA, PM20D2, USP14, SRP72, SUCO, TDP1, DNMT3A, ZBTB40, WDR44, PIP4K2A, RPS6KB1, PRDX4, HEXA, ATG14, EIF4H, CAPG, JAM3, PLEKHM2, UBR4, KLHL12, PHF20, ME2, METAP2, EDEM3, YPEL1, ZCCHC2, TMEM87A, OSBPL3, FASN, PDHX, PPIG, IDH3G, ITPKB, EP400, MAN2B2, FOXK2, KDM7A, EXOC6B, AFF1, DOC2A, SSRP1, RAC1, GTF2B, ZNF554, MCM10, P4HA1, WDR36, KLHDC3, TMEM131, TOP2A, TRAF7, EIF4G3, PJA2, PI4KA, ZDHHC18, UTP4, CABLES2, RIC1, TSPAN14, MALT1, RSAD1, SMIM14, CHCHD3, SLC25A20, TAOK1, EIF2AK2, EMC2, TRAFD1, DGKD, ZNFX1, RFK, PPA1, RPRD1B, MAPK7, ANXA5, DPY19L4, RNF214, NEDD4, USP9X, TUBGCP3, AGAP5, ACTR3, CAST, FAM117A, ABCA7, USP25, GAPVD1, GMEB1, RGL1, MCM2, ATG7, GALNT2, RGS2, SLC35B4, TMEM164, DCAF15, NSG1, LRRCC1, ALPK1, MTCH1, AGAP6, RNF216, ATRIP, ZNF563, TM9SF4, RLF, SMU1, GARS1, WBP4, KMT2E, ACSL1, PBRM1, APOL6, DHX9, CDK12, FKBP15, RABEP1, PSME4, CBL, DNAJC10, PHKA1, APPL1, PIK3C2B, PRR14L, PPP1R9B, ERP44, RANBP9, TNNT1, FBXL19, EED, ALDH5A1, FAM161A, REEP3, POLR2A, BCCIP, ACLY, VPS13C, SORT1, METTL14, MAK16, FYB1, PUM2, RBM28, ANAPC4, TTC27, PAK1IP1, GTSE1, CUL2, YME1L1, CDC42BPA, SMURF1, MANBA, RBBP5, SH3KBP1, ANKH, SP100, PPP2R2B, KDM3B, IRF2, GOLT1B, MED17, DGKZ, ANXA6, DGCR2, ERLIN1, SIX5, TAF5, TESPA1, DHX40, PGM2, SPEN, SUPT20H, CPSF6, DARS2, MYO1D, KIF15, UBA2, ZDHHC17, CDCA8, LTA4H, CCDC117, MYH9, HLTF, PISD, CCDC88A, TAF13, CAMSAP3, RBM25, NEIL3, MAPT, ARFGEF1, PRKCI, CHORDC1, KIF21A, PARP8, INO80, SYCP2, HSF2, PLBD2, ARRB1, UBAP1, PGRMC1, PRADC1, UHMK1, CEP350, ABT1, C1orf174, B4GALNT3, TXNRD1, RBBP8, BRIP1, NDRG3, KIFAP3, RBM19, ISY1, PCNX2, GRAMD1A, NUP133, ATP6AP2, TBC1D1, MAP4K1, CDK5RAP2, PSMD5, ZNF780B, UBR1, CREBL2, EXOSC10, NLRC5, UBTF, ASH2L, ASL, HYOU1, NME1-NME2, JARID2, ANO6, CXorf38, EIF4ENIF1, ELP3, ZNF770, STEEP1, TNKS, PLEKHG2, LTBP1, UBR5, ZUP1, LONP2, DOT1L, MED4, ATN1, METTL2B, LPIN1, TTC13, VAV1, TSC1, IQCK, UNC45A, NMD3, VPS35, HAUS5, STXBP3, ERBIN, FNIP1, CHAF1B, TAGLN2, SKIC3, NCSTN, HK1, NEU1, RICTOR, RAPGEF6, MFSD1, SNRNP70, FBXO9, NUP205, RHOBTB1, CDC34, NLRX1, MON2, RRBP1, NTAQ1, GYS1, YES1, TXNL1, NUCKS1, ATP6V1B2, TAF2, ARHGAP30, PRKDC, UBE2J1, SPACA9, HSPA5, PLEKHA3, CEP19, SPTAN1, PLEC, CYB5R4, ILF2, FZR1, VTA1, MAN1A1, NRF1, GRK3, SNRPB2, PEX1, TUT4, BRAP, HPS1, DHX33, TRAK1, POLH, PRKAR1A, PIGN, VPS13D, TTLL12, SUN1, CAD, NARS2, ERC1, CTDSPL2, STRBP, ANKRD13C, SEH1L, KNL1, OSGIN2, BORA, PKP4, CENPF, SEC24A, PCM1, DENND4C, NAA15, FBXO45, RPGR, FANCD2, JAKMIP2, MRPS18A, MAPKAPK5, LARP1B, NBEAL2, CALU, BRAT1, OSBPL9, ATF7IP2, KMT2A, AP2B1, SNTB1, ERCC4, GATC, KPNA4, FBXO7, ABRAXAS2, ZMYND8, HSD17B4, TNFSF9, CCAR1, PPP1R12A, LCP1, PTPRD, RBM27, CARM1, DNAJA2, HERC3, XPO5, SCML2, LRPPRC, RSBN1, DIAPH1, TTC1, ST7, CNPPD1, SCAF4, GOLGA3, SNRPB, ARAP1, UBR2, SNX4, IQCE, PEX3, MTOR, SFMBT1, MED23, ACTR1B, PAN2, CYB5D2, ITGB3BP, DIDO1, ARHGEF7, TMEM63B, GSTO1, WDR7, CENPI, MTMR10, CENPE, PPP2R1A, IFT56, ATXN10, ATP11B, RALGPS2, QTGAL, TGFBR1, CHEK1, RPS4Y1, SLC18B1, MAPKAPK3, ANO10, NFX1, ADNP2, SYNJ1, GMPS, SMC6, UBXN7, ZNF337, MOB1B, SCCPDH, ORC2, YJU2B, SPAST, CEP85, POLR1B, CDC73, VPS13A, GEN1, DNTTIP1, PREPL, ATAD3A, PLEKHG4, KIFBP, SLC25A24, SWI5, PLXNB2, DRG1, CLASP1, GEMIN2, SLC35D4, MYBL2, FBXO38, KIFC1, RB1, STAG1, FCHSD2, STK10, DHX29, RPS6KC1, RCBTB1, GRAMD1C, ATP6V1A, B3GLCT, FAF1, ZMYM2, CCDC47, ATF2, ITGA6, TRPM7, ATP11C, IDE, IVNS1ABP, BMAL2, PRPF19, FBXO5, ANAPC1, CWC27, MGAT5, CNOT10, ERCC2, KRIT1, STARD9, PPAT, ZNF343, SPATA6, TIGAR, TAF4B, DDX3X, REST, RANGAP1, AFF4, MINK1, NENF, CDC7, KLHL2, HERC2, ABCB10, CCT2, PRKAB1, TBC1D22B, PNPT1, ZNF26, DTL, AP3M2, CD55, FBXO8, CUL4B, EZH2, SLC23A3, KHDRBS1, ATP13A3, PLEKHM3, PPP3CA, ESYT2, CALM2, SCFD1, RBM18, FAM162A, EXTL3, MIS18BP1, MAP4K5, SLC1A4, NEK1, SARNP, PRDM4, NPC2, MEGF8, CSNK1G3, POLA1, NUP210, TAB1, AAGAB, ARHGAP42, EMC10, METTL25, NOL4L, CCSER2, AGK, CUL1, MAGT1, ANKRD17, YARS2, PRMT9, INTS3, EPRS1, AVL9, PRKCQ, CEP78, RAP1A, SUDS3, COX6B1, DPP3, SNAPC3, EIF2D, ADAM17, DECR2, CMTR1, ATP2A2, THOC2, EHMT1, MYO6, MBNL2, ZCCHC7, IPO4, CLIP1, FAM114A2, TMEM192, ATG2A, CEPT1, GNL3L, RNF2, SNRNP48, APC, VLDLR, MTMR4, MBD3, WDR19, IGF2R, PSMC2, ARHGAP17, KDM2B, MZT1, SLC20A2, LRCH1, TUBA4A, KNTC1, ZMYND11, AGAP2, ABHD16A, APPBP2, ACTR2, ZMYM3, CELSR3, TARS3, GCNT1, HCFC1, UIMC1, NFYA, WIPI2, TNRC6B, ZNF700, PRDM10, NCKAP1L, CADM4, CAMTA2, ZPR1, DNMT1, NOL11, AASDHPPT, SUMO2, MCF2L2, CHMP5, PIK3CB, HYPK, VIPAS39, CERS6, PSAP, CSNK1A1, NOL10, BRAF, SRPK1, PHIP, ZCCHC8, EXT1, TMOD3, CRYL1, VPS41, ARHGAP21, TIMM10B, DPYD, MAP2K1, BTAF1, ADCK2, NDC1, PSPC1, EBNA1BP2, ARFGAP1, RANBP10, ABHD14A-ACY1, PSMD3, BRCA1, TBCK, ZFYVE16, GARRE1, TTLL1, PHF11, UTP18, CTH, EMB, ZNF738, DOP1A, LAS1L, MAP7D3, GCN1, DHTKD1, MAP3K7, TPRG1L, DENND1A, FAM234A, DRG2, USP40, TLN1, UBE4B, ABCC1, RAD50, C10orf88, RFFL, ADGRA3, PREP, CHPT1, MTHFR, AGO1, HAUS7, NUDCD1, DCUN1D5, APOO, TSR1, MED14, EIF1AX, WASHC4, ATP2B4, ZMAT3, GFPT1, ITSN2, KCNAB2, SMARCA2, MPHOSPH9, CDK13, CLTC, VCL, SNRPC, CHAF1A, GOSR2, ATP6V1F, PLXNA3, PRKAR2B, SSH2, INTS6, TOM1, MIDEAS, EXT2, MTX2, R3HCC1L, ZNF181, FIRRM, TFAM, NAA30, CCDC22, TRIM44, DOCK10, RIPK1, AARS2, PSMA6, MYO9A, ADAM9, CREB3L2, KIF1B, LIN9, ETFB, WDR5, KNOP1, CTNNBL1, PTPRA, SEC23A, UTP14A, GTPBP4, RTEL1, TM9SF2, NCBP1, GPC3, NFKBIL1, XPNPEP3, APOOL, MAN2A1, USP48, HSPA9, DDB2, PDCD11, KIF13B, ITPR3, ANKRD28, DR1, ATAD2B, HUWE1, PELI1, CSGALNACT2, FTO, RUBCNL, CYTH3, APBB1IP, SLC25A25, ABHD6, USP49, RAD18, DNAJC16, CBLB, UPF2, NMT1, TCTN3, FTSJ1, MRPL46, VARS2, SRPRA, UVRAG, PDK3, TXNRD2, MCM3, KPNA1, EIF2A, BLTP3A, IBTK, PHTF2, CERK, SYMPK, MARF1, C1orf159, RIF1, EIF3M, NXPE3, SCLT1, RFTN1, TRIP4, TTK, EIF2AK4, MYCBP2, TDRD7, TUBG1, ABHD18, ZC3H15, FAABTP, MKS1, SYNE2, CHUK, GPHN, MAP4, CDC40, ZNF326, DPF2, SMARCC1, RRN3, HERC1, PAPOLG, DOCK2, ANKRD27, CISD1, OXSR1, SPAG9, WDR62, ALYREF, AHDC1, C8orf88, PARM1, HADHB, SPRYD3, BRD10, GTF3C1, MCPH1, SGTB, ANKRD50, CERT1, SMARCA5, ARHGAP26, CDK17, EPHX2, PRMT3, ATM, RNF145, TAGAP, PIGU, TTC3, ABCF1, YEATS2, UNG, AEBP2, XPOT, EDEM2, CEP120, CD58, RARS1, AP1B1, REPS1, BLTP1, ASPHD1, GCFC2, MYB, WDR76, GPR108, HDAC9, MED1, BIN1, ENAH, PYROXD1, NIPBL, CARS1, PYGB, PHF20L1, GPSM2, UBE2L6, USP34, VPS26C, UTRN, NUBP1, CAPZA1, HLA-DRB1, GPKOW, CNOT1, ARHGEF2, DCBLD1, GGT7, ABCC4, BPTF, HSPA4L, ARID1A, HACL1, NARS1, MSN, STOM, RASGRP1, KDM5A, TACO1, IFT38, MBOAT1, PHACTR4, RRP12, MFN2, TPR, ZNF791, ATP2B1, SNCA, YTHDC1, POLR2B, ATP1A1, RNPC3, PIKFYVE, TFCP2, PPP3CB, DZIP3, QSOX1, TTYH3, RABL3, DAZAP1, RAB28, GLB1, FERRY3, TMEM41B, NSL1, MTHFD2, AKIRIN1, FMNL2, DEPDC5, SH3PXD2A, MMAB, CCT8, RELCH, HELZ, PTDSS1, SEC23B, UFL1, GOLGA1, PEX7, MTMR2, MSI2, SLC4A7, EXOC2, EDRF1, PTPRS, SRGN, NCKAP1, MORN4, ERICH5, POLR1A, CLK2, CLIC1, CEP85L, FIG4, FLT4, REV3L, FBXO11, NIPSNAP1, PIK3R3, SUPT3H, RPS6KA1, AFG3L2, RPAP2, ATP7B, JPT2, SCFD2, RAB3GAP2, HARS1, CHD2, PHKA2, PKN2, EMC7, TONSL, BICRAL, EIF3A, OSTF1, GNG7, FANCA, SS18L1, RUSF1, NCAPD3, SLC36A1, GABPA, ZRANB1, PAM, TOPORS, SAV1, NCAPG, BZW2, ELP1, SLC71A1, EIF5B, SMARCAD1, DVL1, RCC1, SMG1, LTV1, STK39, QSER1, PPIP5K1, MRPL35, NT5DC1, ARFGEF2, KANSL1, CLMN, CUL4A, DNAJC13, SETD1B, KDM6B, APAF1, RALGDS, SLC27A4, ALDH18A1, NSUN6, MTR, HIRA, TIMELESS, UNC13B, KIF21B, DYNC2I1, ACAD10, TENT4B, VAV2, EPS15, TM6SF1, MRPL30, ZMPSTE24, HERC4, ACER3, PARP4, TRAF6, GTF2IRD1, WRN, CYB5R3, UPF1, SGF29, SPTLC1, TMEM245, EP300, ESD, PRPF18, MRPS31, GOT2, PRP4K, FMR1, NBAS, EML4, USP38, ZNF653, FRYL, HSPBAP1, CUL9, NXF3, ERLEC1, IREB2, STRADB, IL17RC, RFT1, STK4, DDX46, AGTPBP1, ZC3H18, SND1, METTL8, DCTN4, PTP4A1, TBC1D32, NUP155, MAPK8, KLC4, RNGTT, POGLUT2, RMND1, RNF141, TP53I11, SNAP29, SLC31A2, MAD2L2, ITSN1, KANK1, MIER3, FLNB, PTPN11, COX11, TRIP11, CLCN6, TMEM120B, NT5C2, PAIP1, PWP2, FANCM, PACSIN3, C19orf47, FOXP1, AREL1, FAM221A, SLC25A33, DNLZ, TRAM1, ZC3H11A, PPARG, NUP107, USP32, TRAPPC8, COPS8, TLK2, FHIP2A, RNF122, TNKS2, PUM3, PPM1D, STK38L, LIN7C, KTN1, OPTN, LARS1, TCP11L1, ABI1, PNO1, NRN1, AGRN, AASS, STK26, ELMO1, PHF19, SLK, SLC30A9, CDKAL1
